Gene lists read by software from the paper's tables and supplementary files (Rummagene). Names were converted to human gene symbols, whatever the organism studied; row order is not kept.

Genes (5): DMPK, HTT, MYB, MYC, SMN2
Column: MCO2-6-e70342.nxml-TABLE_1-Molecular_targets

Paper: PMC12375692
